Paper: PMC6646046
Gene lists read by software from the paper's tables and supplementary files (Rummagene). Names were converted to human gene symbols, whatever the organism studied; row order is not kept.

Column: NIHMS1523940-supplement-2.xlsx-Supp_table7-Supplementary_Table_7_28_HRGs_are_targets_of_198_FDA-approved_clinically_investigational_or_preclinical_drugs
Caption: (Methods) and observed significant enrichment of HRGs in 33 gene sets after Bonferroni correction (**Supplementary Table 4**)
Genes (28): AKT3, B3GAT1, CACNA1C, CACNA1I, CACNB2, DGKD, DPP4, DPYD, FCGR1A, GRIA1, GRIN2A, GRM3, HCN1, HSPA8, IGF1, KCNQ5, LRP1, MAN2A1, MMP16, NFKB2, PBRM1, PDE4D, PDE8A, PRKD1, PTK2B, RORA, TAOK2, VRK2
